Paper: PMC8268225 (part 2 of 3)
Source: Rummagene, which extracts columns of genes from supplementary tables. Genes are given as human symbols even where the study used another organism, and not in the table's order.

Column: 13567_2021_972_MOESM4_ESM.xlsx-NPL_vs_NPN-Unnamed_0
Genes (2116): A2M, A2ML1, AACS, AAK1, AASS, ABAT, ABCA1, ABCA4, ABCA6, ABCB1, ABCC3, ABCC4, ABCD3, ABCG2, ABCG4, ABHD14A, ABHD4, ABHD5, ABHD6, ABI3, ABI3BP, ABLIM3, ABTB3, ACACA, ACAP1, ACAP2, ACER2, ACER3, ACKR1, ACOD1, ACOT11, ACOT7, ACP5, ACSF2, ACSL3, ACSS3, ACTC1, ACTN1, ACVRL1, ADA, ADA2, ADAM19, ADAM8, ADAMTS17, ADAMTS7, ADAMTS9, ADAMTSL3, ADAR, ADCY3, ADCY4, ADCY5, ADCY6, ADGRA3, ADGRF1, ADGRF5, ADGRG1, ADGRG6, ADGRL1, ADGRL3, ADGRL4, ADIPOR2, ADIRF, ADORA2B, ADRB1, ADRB2, AEN, AFAP1L1, AFF1, AGA, AGAP1, AGO4, AGPS, AGRN, AIFM2, AIM2, AJUBA, AK4, AKAP1, AKAP12, AKAP6, AKNA, AKR1A1, AKT3, ALAS1, ALDH1A1, ALDH1A3, ALDH2, ALDH3B1, ALDH5A1, ALDH6A1, ALDH7A1, ALDOA, ALDOC, ALOX5AP, ALOXE3, ALPK2, AMFR, AMIGO1, AMIGO2, AMPD3, ANGPT2, ANKH, ANKRD1, ANKRD12, ANKRD2, ANKRD22, ANKRD35, ANKRD44, ANKRD46, ANKRD50, ANKS1A, ANLN, ANO1, ANO8, ANO9, ANOS1, ANTXR1, ANXA1, ANXA6, AOAH, AP1S1, AP3S1, APBB1IP, APCDD1, APLP2, APOBR, APOD, APOE, APOLD1, APPL2, AQP3, AQR, ARAP1, AREG, ARHGAP15, ARHGAP22, ARHGAP25, ARHGAP27, ARHGAP30, ARHGAP31, ARHGAP33, ARHGAP4, ARHGAP9, ARHGDIB, ARHGEF15, ARHGEF28, ARHGEF37, ARHGEF38, ARL15, ARL4A, ARL5C, ARMC12, ARPC1B, ARRB2, ARRDC2, ARRDC3, ARRDC4, ARSI, ARSL, ASCC2, ASL, ASNS, ASXL2, ATAD2, ATF5, ATG14, ATG4A, ATG9B, ATL2, ATM, ATOSA, ATP10A, ATP10B, ATP10D, ATP11A, ATP11B, ATP13A3, ATP13A4, ATP2A1, ATP2A3, ATP2B4, ATP2C2, ATP5IF1, ATP6AP2, ATP6V0D2, ATP6V1B1, ATP7B, ATP9A, ATRN, ATXN7L1, AURKA, AURKC, AUTS2, AVPI1, B2M, B3GNT2, B4GALNT1, B4GALNT3, B4GALNT4, B4GALT2, BAAT, BAG5, BAHD1, BAIAP2L1, BAK1, BAMBI, BANK1, BATF, BAZ1A, BCAM, BCAT2, BCL10, BCL2A1, BCL3, BCL6B, BDH1, BDNF, BEND5, BEND7, BHLHE40, BHLHE41, BICRAL, BIN2, BIRC2, BIRC3, BIRC5, BLK, BLNK, BLVRA, BMP1, BMP2K, BMP4, BMP6, BOK, BRI3BP, BSPRY, BTBD1, BTBD3, BTBD7, BTG2, BTK, BTNL9, C14orf132, C1QB, C1QC, C1QTNF12, C1QTNF6, C1R, C1S, C2, C2CD2, C3AR1, C6orf132, CA2, CAB39, CACHD1, CADM3, CALCOCO1, CALM2, CAMSAP2, CAMSAP3, CAPG, CAPN11, CAPN2, CAPN5, CARD11, CARNS1, CASKIN2, CASP1, CASP10, CASP3, CASP4, CASP7, CASP8, CASS4, CAVIN2, CBX4, CBX5, CBX6, CBX7, CCBE1, CCDC112, CCDC126, CCDC141, CCDC50, CCDC68, CCDC69, CCDC8, CCDC88B, CCL2, CCL24, CCL25, CCL27, CCL28, CCL3, CCL5, CCL7, CCL8, CCM2, CCNA2, CCND2, CCNE2, CCR5, CCR7, CCR8, CCRL2, CCSER1, CCT8L2, CD101, CD163L1, CD180, CD19, CD2, CD247, CD274, CD2AP, CD300LG, CD34, CD36, CD37, CD4, CD40, CD40LG, CD44, CD47, CD48, CD5, CD53, CD5L, CD68, CD7, CD72, CD74, CD80, CD83, CD84, CD86, CD8A, CD93, CDC14A, CDC20, CDC23, CDC25B, CDC42BPA, CDC42BPG, CDC42EP2, CDC42EP3, CDC42EP4, CDC6, CDCA3, CDCA7, CDH13, CDH17, CDH3, CDH5, CDIP1, CDK1, CDKN1C, CDKN2A, CDKN2C, CDKN3, CDO1, CDR2, CEACAM19, CEBPA, CELF2, CELSR1, CEMIP2, CENPF, CENPK, CENPN, CEP128, CEP135, CEP170B, CEP72, CERCAM, CERK, CERS6, CFAP210, CFP, CFTR, CGA, CGAS, CGNL1, CHD1L, CHEK2, CHI3L1, CHKA, CHPT1, CHRDL1, CHRNA3, CHRNB1, CHST1, CHST3, CHSY1, CIITA, CIP2A, CITED2, CKAP2, CKAP5, CLCA2, CLCF1, CLCN2, CLDN1, CLDN8, CLEC12A, CLEC14A, CLEC2B, CLEC4E, CLEC4F, CLIC1, CLIC2, CLIC4, CLIC5, CLIC6, CLPTM1L, CMIP, CMPK2, CMTM4, CMTM7, CMTR1, CNN2, CNN3, CNR2, COL13A1, COL17A1, COL1A2, COLEC10, COLEC11, COLGALT2, COQ10A, COQ10B, CORO1A, CORO2A, CORO2B, COTL1, COX4I2, CP, CPED1, CPNE2, CPVL, CPXM1, CRACR2A, CRACR2B, CREM, CRY2, CRYAB, CRYBG1, CRYBG2, CRYL1, CSF3R, CSK, CSNK1G3, CSPG4, CST3, CST6, CTBS, CTDSPL, CTNNAL1, CTPS1, CTSC, CTSF, CTSO, CTSS, CTSW, CWC25, CWH43, CXADR, CXCL1, CXCL10, CXCL6, CXCL8, CXCR4, CYB5A, CYBA, CYBB, CYFIP2, CYLD, CYP11A1, CYP17A1, CYP26B1, CYP2J2, CYP51A1, CYRIB, CYSLTR1, CYTH4, CYTIP, CYYR1, DAAM1, DAG1, DAPP1, DBF4, DBI, DCK, DCLK3, DCLRE1C, DDAH1, DDB1, DDI2, DDX52, DDX60, DDX60L, DEF6, DEFB1, DEFB4B, DENND1C, DENND2A, DENND3, DENND4A, DENND4B, DERA, DGAT1, DGAT2, DGKA, DGKZ, DHCR7, DHRS1, DHRS7, DHTKD1, DIPK2B, DLC1, DLG4, DLGAP5, DLX4, DLX5, DLX6, DMXL1, DMXL2, DNAJB12, DNAJB4, DNAJB9, DNAJC6, DNASE1L3, DNPEP, DOCK1, DOCK10, DOCK2, DOCK8, DOK2, DPP3, DPP4, DPT, DSC1, DSC2, DSC3, DSG2, DSG3, DSP, DSTN, DTD1, DTNB, DTX2, DTX3L, DUOX1, DUOXA1, DUSP10, DUSP14, DUSP16, DUSP2, DUSP4, DVL1, E2F2, ECE1, ECHDC1, ECI2, ECT2, EDEM3, EEPD1, EFHC1, EFHD1, EFHD2, EFR3A, EGLN3, EHHADH, EIF2AK2, EIF4E1B, ELF4, ELL3, ELMO1, ELN, ELOVL5, ELOVL7, EMB, EML1, EML4, EMP2, ENDOD1, ENDOU, ENGASE, ENTREP1, EPB41L3, EPB41L5, EPHA1, EPHA2, EPHX1, EPHX3, EPN2, EPN3, EPS8, EPSTI1, ERBB2, ERBB3, ERBIN, EREG, ERF, ERG, ERLIN1, ERMP1, ERO1A, ERP29, ESAM, ESRRA, ESYT1, ESYT3, ETHE1, ETNPPL, ETS1, ETV4, ETV7, EVI2B, EVL, EVPL, EXOG, EZH2, F13A1, F2R, FABP1, FABP3, FABP4, FABP5, FADS1, FADS2, FADS3, FAM107A, FAM111A, FAM111B, FAM13A, FAM149A, FAM171B, FAM177A1, FAM241A, FAM53B, FAM78A, FAM89A, FANCD2, FAR2, FARP1, FASN, FAXDC2, FBLIM1, FBXO21, FBXO30, FBXO39, FBXO5, FCER1G, FCMR, FCRLA, FEM1A, FEN1, FERMT3, FGD2, FGD3, FGD5, FGF1, FGF7, FGFR3, FGR, FHDC1, FHL1, FHL5, FHOD3, FIBIN, FITM2, FKBP4, FLT1, FLT3, FMNL1, FNBP1, FOLH1, FOSB, FOSL1, FOXF1, FOXI1, FOXO4, FOXP4, FOXS1, FRMD4B, FRMPD4, FRZB, FXYD5, FYB1, FYCO1, FZD4, G0S2, G2E3, GAB1, GABRP, GADD45B, GALC, GALE, GALNT1, GALNT3, GALNT6, GALT, GAPDH, GAREM1, GARIN1A, GATM, GBP1, GBP5, GBP6, GCGR, GCLM, GCM1, GCNT4, GDA, GDF6, GDPD1, GDPD2, GGH, GHR, GIMAP6, GIMAP8, GIPC1, GJA4, GJA5, GJB4, GK5, GLA, GLCCI1, GLDC, GLDN, GLI3, GLIPR1, GLIPR2, GLIS3, GLMP, GLRX, GM2A, GMDS, GMIP, GMPR, GNA12, GNA14, GNA15, GNAI1, GNLY, GOLIM4, GOT1, GPAM, GPC1, GPCPD1, GPI, GPM6A, GPR132, GPR137B, GPR146, GPR162, GPR174, GPR37, GPR65, GPRC5A, GPRC5B, GPRIN2, GPSM2, GRAMD1B, GRAP2, GRB10, GRB2, GREB1L, GRK6, GSDMD, GSR, GSTA4, GSTO1, GTSE1, GUCY1B1, GUCY2C, GXYLT2, GYG1, GYS1, GZMA, H1-2, H1-4, HAND1, HAT1, HAUS8, HAVCR2, HBEGF, HCK, HDAC1, HDAC5, HDC, HEG1, HELB, HELZ2, HEPHL1, HERC5, HERC6, HERPUD2, HES4, HESX1, HEYL, HIF3A, HILPDA, HIP1R, HIRIP3, HK2, HK3, HMGA1, HMGB2, HMGCR, HMMR, HOMER3, HOOK2, HOXC13, HSD11B1, HSD11B2, HSD17B11, HSD17B12, HSH2D, HSPA4L, HSPA5, HTATSF1, HVCN1, HYOU1, IBTK, ICAM1, ID1, ID3, IDE, IDI1, IER3, IER5L, IFI27, IFI44, IFI44L, IFI6, IFIH1, IFIT2, IFIT3, IFIT5, IFNGR2, IFNLR1, IGF1R, IGFBP2, IGFBP6, IKBKE, IKZF1, IL10RA, IL16, IL17RC, IL18, IL18RAP, IL1A, IL1B, IL21R, IL22RA1, IL23A, IL27RA, IL2RA, IL2RB, IL4I1, IL4R, IL6, IL7, ILDR2, IMPACT, INCENP, INF2, INHBA, INPP5B, INPP5D, INSIG1, INSR, INTS7, IP6K1, IP6K3, IPCEF1, IQCB1, IRAG2, IRF1, IRF2, IRF2BP1, IRF2BP2, IRF7, IRF8, IRF9, IRS1, IRS2, IRX2, IRX4, ISG15, ISG20, ISLR, ISM1, ISM2, ISOC2, ITGA10, ITGA3, ITGA6, ITGAL, ITGAX, ITGB2, ITGB4, ITGB6, ITGB7, ITM2C, ITPKC, ITPR2, ITPR3, ITPRIP, IVNS1ABP, JAK2, JAK3, JAML, JCAD, JCHAIN, JPH1, JPT1, JRKL, JUN, JUND, KANK1, KANK3, KAZALD1, KBTBD6, KCNJ15, KCNK3, KCNK5, KCNK6, KCNMB1, KCNV1, KCTD11, KDM2B, KDR, KIAA1549, KIF13B, KIF15, KIF18A, KIF1C, KIF20A, KIF20B, KIF21B, KIF23, KIF2A, KIF2C, KIF4A, KIFC3, KLF11, KLF15, KLF2, KLF4, KLF5, KLF9, KLHDC7A, KLHL23, KLHL38, KLHL6, KLK10, KNOP1, KNSTRN, KREMEN1, KRI1, KRT13, KRT14, KRT17, KRT23, KRT6A, KRT7, KRT8, KYAT3, L1CAM, LAD1, LAMA1, LAMB3, LAMC2, LAP3, LAPTM5, LARGE2, LARP6, LAT2, LBR, LCMT2, LCP1, LCP2, LDB1, LDHA, LDLRAP1, LDOC1, LEO1, LGALS1, LGALS12, LGALS3, LGALS3BP, LGSN, LIF, LIMD2, LINGO1, LLGL2, LMCD1, LMTK2, LPCAT1, LPCAT3, LPCAT4, LPGAT1, LPIN3, LPXN, LRATD1, LRCOL1, LRG1, LRP4, LRR1, LRRC32, LRRC8A, LRRFIP1, LSM4, LSP1, LSS, LTBP1, LTBP4, LURAP1, LURAP1L, LY6E, LY9, LY96, LYN, LYSMD2, LYVE1, LYZ, LZTS1, LZTS3, MACC1, MACROH2A2, MAD2L1, MAFB, MAFK, MAGI1, MAGIX, MAGT1, MALT1, MAN1A1, MAP1S, MAP3K1, MAP3K14, MAP3K8, MAP7D1, MAPK4, MAPK6, MAPK8IP1, MAPK8IP2, MAPKAPK3, MAPRE2, MARCKSL1, MARVELD3, MASP1, MAST3, MAST4, MASTL, MB21D2, MBOAT1, MBOAT2, MBP, MCAM, MCCC1, MCCC2, MCM2, MCM3, MCM4, MCM5, MCM6, MCOLN2, MCTS1, ME1, MECR, MED12, MEF2C, MEST, MET, METRNL, MFHAS1, MFNG, MFSD2A, MGME1, MGMT, MGST3, MICAL1, MICALL2, MID1, MIS18BP1, MITF, MLANA, MLKL, MME, MMP1, MMP12, MMP15, MMP25, MMP3, MMP8, MNDA, MNS1, MOCOS, MORC4, MORF4L2, MORN4, MOSPD1, MPDZ, MPEG1, MPHOSPH9, MPPED2, MREG, MRPL35, MRPL41, MS4A2, MS4A7, MSR1, MSRB3, MST1, MST1R, MSX1, MTF1, MTFR1L, MTHFD2, MTMR7, MTSS1, MTSS2, MTURN, MTUS1, MTUS2, MVB12B, MVK, MVP, MX1, MX2, MXD1, MYBL2, MYCBP2, MYD88, MYLK, MYO1B, MYO1D, MYO1E, MYO1F, MYO1G, MYO5A, MYO5B, MYO9B, MYORG, MYPOP, NAA16, NAAA, NABP1, NABP2, NAGS, NAMPT, NAPSA, NBEAL2, NCALD, NCAPD2, NCAPG, NCAPG2, NCAPH, NCF2, NCF4, NCKAP1L, NCOA1, NCOA7, NCR3, NDRG1, NDRG3, NECTIN1, NEDD4L, NEK6, NEK7, NES, NET1, NETO2, NEU1, NEU2, NEXN, NFAM1, NFAT5, NFATC2, NFIA, NFIB, NFKB2, NFKBIE, NFU1, NHERF1, NHS, NID1, NLGN3, NLRC4, NLRC5, NME1, NME2, NMI, NMRAL1, NOS2, NPL, NPR1, NQO2, NR2F1, NR3C1, NR4A1, NR4A2, NR4A3, NRGN, NRN1, NRROS, NSMCE4A, NT5C2, NT5DC2, NTN4, NTRK3, NUAK2, NUB1, NUCB2, NUDT8, NUF2, NUP210, NUSAP1, NXN, NXPE3, OAF, OAS1, OAS2, OAS3, OASL, OAT, OCLN, ODC1, OGFR, OGT, OLFM1, OLFM2, OLFML1, OLFML2B, OLFML3, OPTN, ORAI1, ORC1, OSBP2, OSBPL1A, OSBPL5, OSBPL7, OSGIN1, OSM, OSR1, OSTF1, OVOL1, OXCT1, P2RY10, P2RY11, P2RY6, P3H2, P4HA1, P4HA2, PABIR2, PACSIN3, PADI1, PADI2, PAG1, PALD1, PALM3, PANK1, PAPSS2, PARD6B, PARP11, PARP12, PARP15, PARP3, PARP8, PARP9, PARVG, PAX5, PBDC1, PCDH12, PCDH18, PCDH7, PCED1B, PCK2, PCMTD1, PCOLCE, PCOLCE2, PCSK6, PCSK7, PDCD1, PDE3B, PDE4B, PDE4DIP, PDE8B, PDGFD, PDGFRB, PDK1, PDK2, PDK4, PDLIM3, PDXK, PDZD2, PDZK1IP1, PEAR1, PECAM1, PEG10, PELP1, PER1, PERP, PEX5, PFKFB2, PFKP, PFN1, PGAP1, PGAP3, PGAP4, PGAP6, PGD, PGK1, PGM5, PGRMC1, PHACTR3, PHC3, PHF12, PHF6, PHIP, PHKA1, PHKA2, PHLDA2, PHLDB2, PHLDB3, PHTF2, PHYH, PI3, PIK3C2B, PIK3CD, PIK3CG, PIK3R5, PIK3R6, PIM1, PIM2, PIM3, PINX1, PIP4K2A, PIP4P1, PITPNC1, PIWIL2, PKD1, PKD2, PKIB, PKM, PKNOX2, PKP1, PKP3, PLA1A, PLA2G10, PLA2G2A, PLA2G2D, PLAU, PLAUR, PLBD2, PLCB2, PLCD3, PLCG1, PLCG2, PLCH2, PLCL1, PLCXD2, PLD1, PLD4, PLEC, PLEK, PLEKHA2, PLEKHA4, PLEKHA8, PLEKHF1, PLEKHH1, PLEKHN1, PLK1, PLK4, PLOD1, PLP2, PLS1, PLSCR1, PLSCR3, PLXNA1, PLXNA2, PLXNC1, PM20D1, PML, PNPLA2, PNPT1, POC1A, POLD1, POLD2, POLE, PON2, POR, POSTN, POT1, POU2AF3, PPARGC1B, PPFIA3, PPID, PPIH, PPL, PPM1D, PPM1J, PPP1R10, PPP1R12A, PPP1R12B, PPP1R13B, PPP1R13L, PPP1R14B, PPP1R15A, PPP1R16B, PPP1R17, PPP1R18, PPP1R26, PPP1R9B, PPP2R2A, PPP2R2B, PPP4R1, PPP5C, PRAG1, PRC1, PRDM1, PRDX2, PRDX4, PRDX5, PREX1, PRIMPOL, PRKACB, PRKCA, PRKCD, PRKD1, PRKD2, PROM1, PROM2, PRPSAP1, PRR11, PRR14L, PRRG2, PRRG3, PRRG4, PRSS22, PRX, PSCA, PSD4, PSIP1, PSMB10, PSMB8, PSME1, PSME2, PSMF1, PSTPIP1, PTBP3, PTCH1, PTDSS2, PTGER4, PTGFRN, PTGS2, PTHLH, PTK2B, PTPN1, PTPN14, PTPN2, PTPN22, PTPN6, PTPRC, PTPRK, PTPRM, PUDP, PWWP2B, PXK, PXYLP1, PYGL, PYM1, QPCT, QSOX1, RAB11A, RAB11FIP1, RAB11FIP2, RAB25, RAB31, RAB37, RAB7B, RAB8B, RABEP2, RAC1, RACGAP1, RAD18, RAI2, RALGPS2, RAMP1, RAMP2, RAP1GDS1, RAP2B, RAP2C, RAPGEF3, RAPGEF6, RASA2, RASA3, RASAL3, RASEF, RASGRP1, RASGRP2, RASIP1, RASL11B, RASSF2, RASSF3, RASSF4, RASSF5, RBBP8NL, RBL1, RBM38, RBMS2, RCAN1, RCAN2, RCOR1, RCSD1, RDH11, RECQL, REL, RELB, RESF1, RET, REXO5, RFC2, RFC5, RFTN1, RFX5, RFX7, RGCC, RGS1, RGS10, RGS18, RGS19, RHBDD2, RHBDF2, RHNO1, RHOBTB2, RHOD, RHOG, RHOH, RIGI, RILPL2, RIMKLA, RIN1, RIPK3, RIPOR2, RMDN3, RNASEL, RND3, RNF19B, RNF208, RNF213, RNF215, RNF44, RNPEP, ROBO4, RPA2, RPH3AL, RPL22L1, RPL38, RPS27L, RPS6KA5, RRAD, RRBP1, RRM2, RRP1B, RSAD2, RTL5, RTL6, RTN2, RTN4, RTP4, RUBCNL, RUNDC3B, RUNX2, RUNX3, RUSC2, S100A10, S100A11, S100A12, S100A14, S100A16, S100A4, S100A6, S100P, S100PBP, S1PR1, S1PR3, SAA1, SACK1B, SACK1D, SALL4, SAMD11, SAMD9, SAMD9L, SAMHD1, SAMSN1, SAP25, SAP30, SASH1, SASH3, SATB1, SATB2, SBF2, SBK2, SCCPDH, SCD5, SCG3, SCIN, SCMH1, SCML4, SCNN1A, SCPEP1, SDC1, SDC2, SEL1L3, SELL, SELP, SELPLG, SEMA3G, SEMA4A, SEMA4C, SEMA6A, SEMA6D, SERINC2, SERINC3, SERPINB2, SERPINB5, SERPINB6, SERPINB8, SERPINB9, SERPINE1, SERPING1, SESN1, SETDB2, SETX, SFMBT1, SFN, SFRP4, SGPP1, SH2D2A, SH2D4A, SH3BGRL2, SH3BGRL3, SH3BP1, SH3BP2, SH3GL2, SH3GLB2, SH3RF1, SH3RF2, SHANK3, SHCBP1, SHISA4, SHMT2, SHROOM1, SHROOM2, SHROOM4, SIAH2, SIDT2, SIGLEC1, SIPA1, SIRT6, SLA, SLAMF1, SLAMF8, SLC12A6, SLC12A7, SLC13A4, SLC14A1, SLC15A2, SLC16A1, SLC16A13, SLC16A3, SLC16A5, SLC16A6, SLC16A9, SLC17A3, SLC17A5, SLC17A9, SLC19A3, SLC1A5, SLC20A1, SLC22A3, SLC25A13, SLC25A17, SLC25A19, SLC25A25, SLC25A29, SLC25A33, SLC25A4, SLC26A2, SLC26A3, SLC27A1, SLC2A1, SLC2A10, SLC2A12, SLC2A5, SLC2A6, SLC30A2, SLC30A3, SLC34A2, SLC35F2, SLC36A4, SLC37A2, SLC38A4, SLC38A5, SLC38A6, SLC39A2, SLC41A3, SLC44A1, SLC46A2, SLC49A3, SLC4A11, SLC4A7, SLC4A9, SLC50A1, SLC60A1, SLC67A1, SLC67A2, SLC6A14, SLC7A1, SLC7A2, SLC7A5, SLC9A6, SLCO2A1, SLCO3A1, SLCO4C1, SLFN5, SLIT2, SLITRK2, SLK, SLPI, SMAD1, SMAD6, SMAP2, SMARCA1, SMARCAD1, SMC4, SMC6, SMG7, SMPDL3A, SMPDL3B, SMTNL2, SMURF1, SNRPA, SNTA1, SNX10, SNX12, SNX29, SNX3, SNX31, SOAT1, SOCS3, SOD2, SORBS1, SORL1, SOWAHB, SOWAHC, SOX13, SOX15, SOX9, SP110, SP3, SPAG1, SPAG5, SPARCL1, SPART, SPATA2, SPATA2L, SPC24, SPI1, SPINK5, SPINK9, SPOCK2, SPRY4, SPRYD7, SPTBN2, SPTSSA, SREBF1, SREBF2, SRGN, SRP19, SRXN1, SSBP2, SSH2, SSR4, ST13, ST3GAL1, ST3GAL4, ST6GAL1, ST6GALNAC2, ST6GALNAC4, ST6GALNAC6, ST8SIA4, STAG3, STAP1, STARD5, STAT1, STAT2, STAT4, STAT5A, STAU2, STC1, STC2, STEAP4, STING1, STK10, STK17A, STK17B, STK35, STOM, STRA6, STS, STX11, STX7, STXBP1, STXBP6, SULT1B1, SUN2, SUOX, SUSD1, SUSD3, SUSD4, SUV39H1, SVEP1, SVOPL, SWT1, SYBU, SYDE2, SYK, SYNE4, SYNJ2, SYNM, SYNRG, SYT16, SYTL3, SYTL4, TACC1, TACC2, TACC3, TAF4B, TAGAP, TAGLN2, TANC2, TAP1, TAP2, TAPBP, TAPBPL, TAPT1, TBC1D1, TBC1D2, TBL1XR1, TBX2, TBX3, TBX4, TBX5, TC2N, TCEANC2, TCF19, TCF7, TCIRG1, TCP11L1, TDG, TDRD7, TEK, TENT5B, TENT5C, TES, TESPA1, TEX30, TEX9, TFCP2L1, TFEB, TFRC, TGFA, TGFBR1, TGM2, TGM3, TGM7, THBD, THBS4, THEMIS2, THRB, THY1, TIAM2, TIGIT, TIMP1, TIMP3, TIPIN, TK1, TLR1, TLR10, TLR2, TLR3, TLR5, TLR7, TLR8, TM4SF1, TM4SF18, TM6SF1, TM7SF2, TMC6, TMC8, TMCC3, TMEM116, TMEM117, TMEM120B, TMEM131L, TMEM132C, TMEM154, TMEM156, TMEM229B, TMEM237, TMEM26, TMEM45A, TMEM54, TMEM59, TMEM60, TMEM63A, TMEM64, TMEM79, TMEM86A, TMEM94, TMPRSS13, TMTC1, TMTC4, TNC, TNFAIP3, TNFAIP8, TNFRSF11A, TNFRSF17, TNFRSF21, TNFRSF8, TNFSF10, TNFSF13B, TNIK, TNK2, TNS1, TNS2, TOB2, TOM1L2, TONSL, TOP2A, TOX, TP53I13, TP53I3, TP63, TPI1, TPM3, TPP1, TPST2, TPX2, TRABD2A, TRAF1, TRAF3, TRAF3IP3, TRAFD1, TRAK2, TRANK1, TRAPPC9, TRDMT1, TREM1, TRERF1, TRIB2, TRIM13, TRIM21, TRIM22, TRIM26, TRIM29, TRIM34, TRIM36, TRIM55, TRIM56, TRIM6, TRIM69, TRIM7, TRIML2, TRPM2, TRPM6, TRPS1, TRPV2, TRPV4, TSC22D3, TSPAN13, TSPAN8, TSPYL2, TTC19, TTC21A, TTC38, TTC39B, TTC39C, TTC7B, TTF2, TTYH3, TUBB, TUBE1, TUFT1, TULP1, TWF2, TXK, TXN, TXN2, TYMS, TYRO3, UACA, UAP1L1, UBA6, UBA7, UBD, UBR2, UCP2, UGP2, UHRF1, ULK1, UNC119, UNC13D, UNC93A, UPK3A, UPK3B, UPP1, UQCR10, USF1, USP10, USP15, USP20, USP22, USP25, USP27X, USP31, UXS1, VAV1, VDAC1, VDR, VEGFA, VILL, VLDLR, VNN1, VPREB3, VRK2, VWCE, WARS1, WAS, WDFY4, WDR1, WDR62, WDR72, WFDC1, WHRN, WIPF1, WNT3, WNT4, WNT5B, WNT7A, WNT7B, WTIP, WWC1, WWC2, WWC3, WWTR1, XAF1, XPO1, XPO6, XPR1, XRCC5, XXYLT1, YIPF3, YOD1, YTHDF1, YWHAH, ZAP70, ZBED8L, ZBP1, ZBTB10, ZBTB16, ZBTB21, ZC3H12A, ZC3HAV1, ZCCHC7, ZDHHC14, ZDHHC18, ZDHHC9, ZFHX3, ZFP36L1, ZFYVE1, ZHX1, ZHX2, ZIC3, ZKSCAN5, ZMAT5, ZMYM6, ZNF114, ZNF217, ZNF268, ZNF283, ZNF292, ZNF362, ZNF37A, ZNF382, ZNF395, ZNF436, ZNF438, ZNF449, ZNF462, ZNF496, ZNF518B, ZNF697, ZNF710, ZNF789, ZNFX1, ZRSR2, ZUP1, ZWILCH

Column: 13567_2021_972_MOESM4_ESM.xlsx-NPN_vs_CRL-Unnamed_0
Genes (67): A2ML1, ADAMDEC1, AOAH, B2M, BDP1, BTNL9, C1R, C3AR1, C5AR1, CASQ2, CYBB, DDX60, DLK1, DUOX1, EIF2AK2, EPSTI1, FAM3D, GBP1, HELZ2, HERC5, HERC6, HSPA1A, IFI27, IFI44, IFI44L, IFI6, IFIH1, IFIT2, IFIT3, IRF9, ISG15, ITGB2, LDLR, LGALS3BP, LY6E, MMP1, MMP3, MNDA, MPEG1, MX1, MX2, OAS1, OAS2, OAS3, PARP9, PEAK1, PEG3, PML, PPP1R17, RNF213, SAMD9, SAMD9L, SERPINF1, SIGLEC1, SLC17A3, SLC26A3, SLC4A11, SPINK5, STAR, TENT5A, TLR3, TRIM22, UPK1A, VCAN, XAF1, ZBP1, ZC3HAV1

Column: 13567_2021_972_MOESM6_ESM.xlsx-Intramodular_hub_genes-Additional_file_6B_Intramodular_hub_genes_in_the_turquoise_modules
Caption: of the DEGs in NPL identified five gene modules (clusters) as presented in Figure **6**  Additional file 6. Weighted gene expression co-expression network analysis (WGCNA) of DEGs in equine chorioallantois (CA) during nocardioform placentitis dataset. A) DEGs and corresponding module (cluster) as generated by WGCNA. B) Intramodular hub genes in the turquoise module
Genes (569): AACS, ABI3, ACAP1, ACER3, ACOD1, ACOT7, ACP5, ACTN1, ADA2, ADAM19, ADAR, ADCY7, ADGRF1, AEN, AIM2, AKIRIN2, AKNA, ALDOC, ANKRD2, ANLN, ANXA1, AOAH, APBB1IP, APOBR, APOE, ARAP1, ARHGAP15, ARHGAP25, ARHGAP30, ARHGAP4, ARHGAP9, ARRB2, ARRDC4, ATAD2, ATOSB, ATP2A3, ATP2B4, ATP6V1B1, ATXN7L1, AURKA, B3GNT2, BAK1, BCL2A1, BIN2, BIRC3, BIRC5, BLK, BLNK, BMP1, BRI3BP, BTK, C1R, CADM3, CALM2, CAPG, CAPZA1, CARD11, CASP10, CASP3, CASP7, CBX5, CCL2, CCL25, CCL3, CCL7, CCL8, CCM2, CCNA2, CCNB1, CCND2, CCNE2, CCR5, CCR7, CCR8, CD180, CD2, CD37, CD3D, CD4, CD40, CD40LG, CD44, CD48, CD5, CD53, CD68, CD69, CD80, CD83, CD8A, CDC20, CDCA3, CDCA7, CDH17, CDK1, CDKN2C, CENPF, CENPK, CEP128, CEP55, CERK, CHI3L1, CHST1, CIITA, CIP2A, CISH, CLEC12A, CLEC2B, CLEC4E, CLEC4F, CLIC2, CMTR1, CORO1A, CORO2A, COTL1, CPNE2, CPXM1, CRYBG1, CSK, CTSO, CTSS, CTSW, CXCL10, CXCL13, CXCL6, CXCL8, CXCR3, CYBA, CYBB, CYFIP2, CYLD, CYRIB, CYTH4, CYTIP, DAPP1, DBF4, DCLRE1C, DDX60, DDX60L, DEF6, DENND1C, DENND3, DGAT2, DGKZ, DHRS1, DOCK10, DOCK2, DOCK8, DOK2, DTX2, DTX3L, DUSP10, E2F2, EFHD2, EGLN3, EIF2AK2, EIF4E1B, ELF4, EMB, ENDOD1, EPHX3, EPSTI1, ERAP1, ERMP1, ETV7, EVI2B, EVI5L, EZH2, FABP5, FAM111A, FAM111B, FAM53B, FAM78A, FANCD2, FBXO39, FCER1G, FCRLA, FERMT3, FGD2, FGR, FIGNL1, FMNL1, FNBP1, FYB1, G3BP1, GBP1, GBP5, GIMAP6, GIMAP8, GJB2, GMIP, GPI, GPR132, GPR174, GPR65, GRB2, GSDMD, HAVCR2, HDAC1, HDC, HELB, HELZ2, HERC5, HERC6, HIRIP3, HK1, HK3, HMGB2, HMMR, HSD11B1, HSH2D, HSPA4L, ICAM1, IDO1, IFIH1, IFIT2, IFIT5, IFNGR2, IGFBP6, IKBKE, IKZF1, IL16, IL18, IL18RAP, IL1A, IL1B, IL21R, IL22RA1, IL27RA, IL2RA, IL2RB, IL4I1, IL7, INHBA, INPP5D, IRAG2, IRF1, IRF2, IRF5, IRF7, IRF8, IRF9, ISG20, ITGA3, ITGAL, ITGAX, ITGB2, ITGB4, JAK3, JCHAIN, KCNAB2, KCNK5, KIF11, KIF15, KIF20A, KIF20B, KIF23, KIF2C, KIF4A, KLHL6, KLK10, KRT13, KRT14, KRT17, KRT23, KRT6A, L1CAM, LAD1, LAMC2, LAP3, LAT2, LBR, LDB1, LDHA, LEPROTL1, LGALS1, LGALS12, LGALS3BP, LOXL2, LPCAT4, LTB, LY9, LY96, LYN, LYZ, MAP3K8, MAPK8IP2, MAPKAPK3, MARCKSL1, MAST3, MBOAT1, MCM2, MCM3, MCM6, MECR, MICAL1, MLANA, MLKL, MMP25, MNDA, MOCOS, MS4A7, MST1R, MTMR7, MVK, MVP, MXD1, MYBL2, MYO1F, MYO1G, MYO9B, NBEAL2, NCAPD2, NCAPD3, NCAPG, NCAPG2, NCAPH, NCF4, NCKAP1L, NCOA7, NCR1, NDC80, NDRG1, NECTIN1, NFAM1, NFKB2, NFKBIE, NLRC4, NLRC5, NME1, NMI, NMRAL1, NRG1, NRROS, NT5DC2, NUF2, NUSAP1, OAS3, OASL, OLR1, OSBPL1A, OSBPL7, PAG1, PARP12, PARP15, PARP3, PARP9, PCDH7, PCK2, PCOLCE, PDCD1, PDE3B, PFN1, PGK1, PHLDB3, PIK3C2B, PIK3CD, PIK3CG, PIK3R5, PIK3R6, PKM, PKMYT1, PKP1, PLA2G2D, PLCG2, PLD4, PLEC, PLEK, PLEKHA2, PLEKHN1, PLK1, PLK4, PLP2, PLSCR1, PLSCR3, PLXNC1, PML, PNPT1, POC1A, POU2AF1, PPID, PPP1R16B, PPP1R18, PPP2R2A, PRC1, PREX1, PRF1, PRKD2, PRR11, PRRG4, PSMB10, PSMB8, PSMB9, PSME1, PSME2, PSTPIP1, PTK2B, PTPN1, PTPN6, PTPRC, PYGL, RAB37, RACGAP1, RALGPS2, RAP1GDS1, RASAL3, RASGRP1, RASSF5, RBM38, RBM44, RECQL, RELB, REXO5, RFC5, RFXANK, RGS18, RHBDF2, RHNO1, RHOG, RIGI, RILPL2, RIPK3, RIPOR2, RNASEL, RNF19B, RNF213, RRM2, RSAD2, RTP4, RUBCNL, RUNX3, S100A10, S100A6, S100P, SAMD9, SAMD9L, SAMSN1, SAP25, SASH3, SDC1, SELL, SELPLG, SEMA4A, SERPINB5, SERPING1, SFN, SH2D2A, SH3BP1, SH3RF2, SHCBP1, SHISA4, SHMT2, SIDT2, SIPA1, SLA, SLAMF1, SLAMF7, SLAMF8, SLC25A19, SLC2A6, SLC6A14, SLFN5, SLITRK4, SLPI, SMC4, SMG7, SMURF1, SNRPA, SNX10, SOD2, SP110, SPAG5, SPC25, SPI1, SRGN, SRI, ST3GAL6, STAG3, STAT1, STAT2, STAT4, STAT5A, STEAP4, STING1, STK10, STK17A, STK17B, STX11, SUSD3, SYK, SYNE4, SYNJ2, TACC3, TAGAP, TAGLN2, TAP1, TAP2, TAPBPL, TBC1D2, TBX21, TCF7, TCIRG1, TENT5C, TES, TESPA1, TFEB, TGM2, TGM3, THY1, TIGIT, TIMP3, TLR10, TLR2, TLR7, TLR8, TMC8, TMEM156, TMEM45B, TNFRSF13C, TNFRSF21, TNFRSF4, TNFSF13B, TNIK, TONSL, TOP2A, TOX, TPI1, TPM3, TPX2, TRAF3, TRAF3IP3, TREM1, TRIM22, TRIM26, TRIM34, TRPM2, TRPV2, TTC21A, TTC39B, TTC39C, TTF2, TTYH3, TWF2, TXK, UBA7, UBE2T, UCP2, UHRF1, UNC13D, USF1, USP15, USP25, VAV1, WARS1, WAS, WDFY4, WDR1, WDR62, XAF1, XPO6, ZAP70, ZBP1, ZC3HAV1, ZDHHC18, ZMIZ2, ZNF462, ZNF789, ZNFX1, ZWILCH

Column: 13567_2021_Article_972.nxml--Gene
Caption: For gene expression analysis, total RNA was reverse transcribed using TaqMan™ Reverse Transcription Reagents (#4,368,8**1**)  Forward and reverse primer sequences used for RT-qPCR analysisIL1βIL1RNIL6PLAC8SAA1INHBAGUSBACTB
Genes (7): ACTB, GUSB, IL1RN, IL6, INHBA, PLAC8, SAA1

Column: 13567_2021_972_MOESM7_ESM.xlsx-NP-Unnamed_1
Caption: comparison to normal parturition. A representative set of Ligand-receptor interactions is presented in Figure **7**  Additional file 7. List of predicted ligand and receptor pairs and their expression patterns in equine chorioallantois (CA) during nocardioform placentitis dataset
Genes (418): A2M, ADAM2, ADAM9, ADIPOQ, ADM, ADM2, AFDN, AGRN, AGT, AHSG, ALB, ALOX5AP, ANGPT1, ANGPT2, ANGPT4, ANGPTL1, ANOS1, ANXA1, APLN, APOB, APOC3, APOD, APOE, APP, AREG, ARF1, ARTN, ASIP, B2M, BDNF, BGN, BMP10, BMP4, BMP6, BTC, BTLA, C1QA, C1QB, C3, C4A, C4BPA, C5, CALCA, CALCB, CALM1, CALM2, CALM3, CALR, CAMP, CCL1, CCL11, CCL13, CCL14, CCL16, CCL17, CCL19, CCL2, CCL20, CCL21, CCL22, CCL24, CCL25, CCL27, CCL28, CCL3, CCL3L1, CCL3L3, CCL4, CCL5, CCL7, CCL8, CCN1, CCN2, CD24, CD34, CD40LG, CD5L, CDH1, CEL, CFH, CGA, CGN, CLCF1, CLEC3A, COL14A1, COL18A1, COL1A1, COL1A2, COL2A1, COL4A1, COL4A2, COL4A3, COL4A4, COL4A5, COL4A6, COL6A1, COL6A3, CP, CRIPTO, CRP, CSF1, CSF2, CSF3, CSHL1, CUBN, CXCL1, CXCL10, CXCL11, CXCL12, CXCL13, CXCL6, CXCL8, CXCL9, DCN, DEFB1, DEFB4B, DHH, DKK1, DUSP18, EBI3, ECM1, EFEMP2, EFNA1, EFNA2, EFNA3, EFNA4, EFNA5, EFNB1, EFNB2, EGF, EGFL8, EREG, F10, F12, F13A1, F2, FARP2, FBLN1, FBLN2, FBN1, FGA, FGB, FGF1, FGF10, FGF11, FGF12, FGF13, FGF14, FGF16, FGF17, FGF18, FGF19, FGF2, FGF23, FGF3, FGF4, FGF5, FGF6, FGF7, FGF8, FGF9, FGG, FLT3LG, FN1, GAS6, GCG, GDF2, GDF6, GDF9, GDNF, GH1, GH2, GIP, GNAI2, GNAS, GNB3, GPC3, GPI, GREM1, GUCA2A, GUCA2B, GZMB, HAS2, HBEGF, HDC, HGF, HHIPL2, HLA-A, HLA-B, HLA-C, HLA-G, HMGB1, HP, HRAS, HSP90AA1, HSP90B1, HSPA1A, HSPG2, IAPP, ICAM1, ICAM2, ICAM3, ICAM4, ICAM5, IFNG, IFNL1, IFNL2, IFNL3, IGF1, IGF2, IHH, IL10, IL13, IL15, IL16, IL17A, IL18, IL1A, IL1B, IL2, IL20, IL21, IL22, IL23A, IL24, IL27, IL34, IL4, IL6, IL7, INHBA, INS, ITIH2, KNG1, KRTAP4-12, L1CAM, LACRT, LAMA1, LAMA2, LAMA3, LAMA4, LAMA5, LAMB1, LAMB3, LAMC1, LAMC2, LAMC3, LCN2, LEP, LGALS3BP, LHB, LIF, LIN7C, LIPH, LPA, LPL, LRP1B, LRPAP1, LTA, LTB, LTBP1, LTF, LY6G5C, LY86, LYZ, MADCAM1, MBL2, MDK, MELTF, MFGE8, MFNG, MMP1, MMP12, MMP2, MMP7, MMP9, MST1, MUC7, MYOC, NAMPT, NDP, NGF, NID1, NID2, NLGN3, NPPA, NPPB, NRG1, NRG2, NRG4, NRTN, NTF3, NTF4, NTN1, NTN3, NTN4, NTS, NUCB2, OLFM2, OMG, ORM1, OSM, P4HB, PCSK9, PDAP1, PDGFA, PDGFB, PDGFC, PDGFD, PENK, PF4, PGF, PI3, PIGF, PIP, PKM, PLA2G10, PLAT, PLAU, PLG, PLTP, PODXL, PODXL2, PON2, PROC, PROS1, PSAP, PSEN1, PSPN, PTGS2, PTH, PTH2, PTHLH, PTN, RARRES2, RBP4, RELN, REN, RGMA, RGMB, RIMS2, RNASE2, RPS19, RSPO1, RSPO2, RSPO3, RSPO4, RTN4, SAA1, SCGB1A1, SELPLG, SEMA3A, SEMA3F, SEMA3G, SEMA4A, SEMA4C, SEMA4D, SEMA4G, SEMA5A, SEMA6A, SEMA6D, SEMA7A, SERPINC1, SERPINE1, SERPING1, SFTPA1, SFTPA2, SFTPD, SHANK1, SHH, SLIT1, SLIT2, SLPI, SORBS1, SPON2, SPP1, SYTL3, TCN2, TF, TFPI, TG, TGFA, TGFB1, TGFB2, TGFB3, TGM2, THBS1, THBS2, TIMP1, TIMP2, TIMP3, TNC, TNF, TNFSF10, TNFSF11, TNFSF13, TNFSF13B, TNFSF4, TNFSF8, TPH1, UBA52, VCAM1, VCAN, VEGFA, VEGFB, VEGFC, VEGFD, VIM, VTN, VWF, WNT11, WNT3, WNT3A, WNT4, WNT5A, WNT7A, WNT7B, ZG16B
